Paper: PMC9353688
Source: Rummagene, which extracts columns of genes from supplementary tables. Genes are given as human symbols even where the study used another organism, and not in the table's order.

Column: Table2.XLSX-Sheet1-Metagene
Caption: Click here for additional data file
Genes (767): ABAT, ABCA1, ABCB1, ABCD1, ABHD3, ABTB1, ACADM, ACAP1, ACP5, ACTG1, ACTN4, ACTR3, ADA2, ADAM12, ADAM28, ADAM8, ADAMTS12, ADAMTS3, ADCY9, ADGRE1, ADGRE3, ADRM1, AHCYL1, AHCYL2, AHNAK, AHSA1, AICDA, AIF1, AIM2, AKNA, AKR7A3, AKT3, ALCAM, ALDH1A2, ALDH3A2, ALDH9A1, ALOX15, AMPD2, AMT, ANK1, ANKRD22, ANXA5, APOBEC3A, APOL3, AQP3, AQP9, ARHGAP10, ARHGAP15, ARHGAP25, ARL1, ASB2, ASGR1, ASGR2, ATIC, ATM, ATP10D, ATP5F1A, ATP5F1B, ATP5MG, ATP6V1A, ATP6V1B2, AXL, B3GALNT1, B3GALT2, B3GAT1, BACH2, BASP1, BBS12, BCL11B, BCL2, BCL2L1, BCL6, BIRC3, BIRC5, BLK, BMI1, BRIP1, BST1, BST2, BTN2A2, BTN3A2, BTNL8, BZW2, C1GALT1C1, C1QB, C1QC, C1orf162, C1orf54, C2CD4A, C2CD4B, C3AR1, C5AR2, C5orf15, CA2, CALD1, CAMTA1, CAPG, CAPZA1, CARD8, CASP3, CASP5, CASQ1, CAVIN2, CBX6, CCDC88A, CCL1, CCL13, CCL14, CCL18, CCL20, CCL21, CCL23, CCL26, CCL3L1, CCL3L3, CCL4, CCL5, CCNA1, CCNA2, CCNB1, CCR2, CCR5, CCR7, CCR9, CCT6B, CD101, CD109, CD14, CD151, CD160, CD180, CD19, CD1D, CD2, CD200, CD207, CD209, CD22, CD27, CD300E, CD300LB, CD300LF, CD302, CD33, CD36, CD37, CD38, CD3D, CD3E, CD3G, CD4, CD40, CD47, CD48, CD52, CD53, CD55, CD59, CD6, CD63, CD68, CD69, CD7, CD70, CD72, CD79B, CD83, CD84, CD86, CD8A, CD96, CDA, CDC25C, CDC5L, CDC7, CDH2, CDH3, CDHR1, CDK5, CDK5R1, CDKN3, CEACAM3, CEACAM8, CEBPA, CENPF, CETN3, CFHR3, CFL1, CFLAR, CFP, CHRM3, CHST12, CHST15, CLCN5, CLEC10A, CLEC17A, CLEC1A, CLEC4A, CLEC4C, CLEC5A, CLEC7A, CLEC9A, CLIC2, CLIC3, CLTB, CMA1, CMKLR1, CNPY3, CNPY4, CNR1, CNR2, COL23A1, COL4A1, COL4A4, COL5A3, COX7A2L, CPA3, CPM, CR2, CREB1, CREB3L4, CREB5, CRTAM, CRTC2, CRTC3, CRYBB1, CSE1L, CSF1, CSF1R, CSF2, CSF2RA, CSF3R, CSNK2A2, CSRP2, CSTA, CSTB, CTBS, CTPS1, CTSD, CTSG, CTSS, CTSZ, CXCL1, CXCR1, CXCR2, CXCR4, CXCR6, CYBB, CYLD, CYP27A1, CYP27B1, CYRIA, CYTH1, DAB1, DAB2, DACH1, DAPK1, DAPK2, DAPP1, DARS1, DAXX, DAZAP2, DBNL, DCAF12, DDX17, DDX55, DEPDC5, DGKH, DHFR, DLC1, DLEU7, DLL4, DNAJC12, DOC2B, DOCK9, DPP4, DPYD, DRC2, DUSP14, DUSP2, DUSP6, DYNLL1, DYRK2, EGR3, EIF1, EIF3M, EIF4A1, ELMO2, ELMOD3, EMP1, EMP3, ENC1, ENG, ENPP1, ENTPD5, ERBB3, ESCO2, ETS1, EVI5, EXO1, EXOC6, EXOSC9, EZH2, F11R, F12, F13A1, FABP1, FABP5, FADD, FASLG, FBXO30, FCAR, FCER1A, FCER1G, FCGR1A, FCGR2A, FCGR2B, FCGR2C, FCGR3A, FCGR3B, FCN1, FCRL1, FCRL2, FCRL3, FCRL4, FCRL5, FCRL6, FCRLA, FERMT3, FES, FFAR2, FGF18, FGF2, FGF7, FKBP4, FLT3LG, FN1, FOSB, FOSL1, FOXP3, FPR1, FPR2, FRAT2, FRMD4A, FST, FSTL1, FTL, FUCA1, FURIN, FUT4, FUT5, FYN, FZD2, FZR1, GAB3, GABARAP, GASK1B, GATA2, GATA3, GATM, GBP3, GDE1, GEMIN6, GFPT2, GIPR, GLIPR1, GLS2, GLUD1, GM2A, GMPR, GNAI1, GNG7, GNLY, GPR137B, GPR18, GPR183, GPR25, GPR27, GPR65, GPRC5C, GPSM3, GPT2, GPX1, GRB2, GREM2, GRIN1, GSS, GSTA4, GUSB, GZMA, GZMH, GZMK, GZMM, HAL, HAPLN3, HAVCR1, HDAC9, HDC, HDGFL2, HELLS, HEY1, HIGD1A, HIVEP2, HK3, HLA-DMB, HLA-DOB, HLA-DPA1, HLA-DPB1, HLA-DQA1, HLA-DQA2, HLA-E, HNMT, HOXA1, HRH1, HS2ST1, HS3ST1, HSD11B1, HSPA4, HSPA6, HSPB6, HTR2B, HUNK, HVCN1, IARS1, ICAM2, ICAM3, IDH3A, IFI16, IFITM2, IFT80, IGF1, IGF2, IGFBP5, IGSF6, IKZF1, IL10RB, IL12A, IL17A, IL17C, IL17F, IL17RA, IL17RC, IL17RE, IL18BP, IL1RN, IL21R, IL23A, IL26, IL2RB, IL32, IL34, IL3RA, IL4R, IL5RA, ILDR1, INKA2, INPP5F, IRAG2, IRF1, ISM2, ITGA2B, ITGA4, ITGA9, ITGAL, ITGAM, ITGB1, ITGB2, ITGB4, ITIH2, ITK, IVNS1ABP, KANK2, KDM4C, KIF11, KIR2DL1, KIR2DL2, KIR2DL3, KIR2DS1, KIR2DS2, KIR2DS4, KIR2DS5, KIR3DL1, KIR3DL2, KIRREL3, KLF5, KLHL21, KLHL7, KLRC1, KLRF1, KLRG1, KNTC1, KRT23, KRT80, KRT86, L1CAM, LAIR2, LAMC1, LAMP2, LAMP3, LCK, LCORL, LDB3, LGALS1, LGMN, LILRA5, LILRB5, LIME1, LIPA, LMNB1, LONRF3, LRP1, LRRC32, LRRC42, LSP1, LST1, LTC4S, LTK, MAGED1, MAK, MAN1B1, MAPK7, MARCKSL1, MARCO, MBP, MC5R, MDH1, METRNL, METTL21A, MFAP3L, MGAM, MICA, MICAL3, MICB, MINPP1, MLST8, MMD, MMP12, MMP15, MMP25, MNDA, MOCOS, MPL, MPZL1, MRC1, MS4A1, MS4A2, MS4A6A, MSRB1, MYC, MYL6B, NAA16, NCAM1, NCF1, NCOA4, NCR1, NCR2, NDUFB9, NEFL, NFATC2IP, NFKBIA, NIBAN3, NKG7, NME8, NOL11, NOS2, NOTCH3, NPL, NR4A3, NRP1, NRP2, NTRK1, NUCB2, NUF2, OFD1, OGT, OSBPL1A, P2RX5, P2RY10, P2RY14, PARVG, PDCD1, PDCD1LG2, PDCD6, PDE4B, PDE6C, PDGFRL, PDIA4, PDPN, PELO, PGGHG, PHLDA1, PHRF1, PIK3IP1, PILRA, PKD2L2, PKM, PLA2G4A, PLAU, PLEK, PNOC, PNPLA6, PORCN, PQBP1, PRC1, PRDX1, PROK2, PRSS23, PSAP, PSAT1, PSMC4, PTGDR2, PTGER2, PTGES2, PTGIR, PTGS1, PTGS2, PTRH2, RAB1A, RAB27B, RAB38, RAE1, RAET1E, RALB, RARA, RBMS3, RCSD1, RDX, REPS1, RETNLB, RETREG1, RGS1, RGS16, RHOA, RNASE2, RNASE3, RNF125, RNF128, RNF141, RPL37A, RPS24, RPS7, RPS9, RRAGD, RRP12, RTKN2, RUBCN, RUNX2, RYR1, S100A12, S100A4, S100A8, S100A9, SAMSN1, SAV1, SCG2, SDCBP, SEC14L1, SELE, SELL, SELP, SERTAD2, SETD7, SFXN3, SH2D6, SH3KBP1, SIGLEC1, SIGLEC10, SIGLEC14, SIGLEC5, SIGLEC6, SIGLEC7, SIGLEC8, SIGLEC9, SIK1, SIRPA, SIRPG, SIT1, SKAP1, SLA, SLAMF9, SLC15A3, SLC18A2, SLC25A37, SLC35B3, SLC6A4, SLC7A7, SMAD4, SMCO4, SNURF, SORL1, SOX5, SP100, SPCS3, SPIB, SPP1, SRA1, ST3GAL6, ST8SIA4, STAB1, STAC, STAP1, STAT5A, STAT5B, STEAP4, STX4, SYNM, TACSTD2, TAGAP, TAL1, TBX21, TCL1A, TEX264, TFEC, THBD, THUMPD2, TIGIT, TIMM13, TIPIN, TLR8, TLR9, TMBIM6, TMED2, TMPRSS3, TNFAIP2, TNFRSF10C, TNFRSF11A, TNFRSF17, TNFRSF1A, TNFRSF6B, TNFSF14, TNIP2, TOGARAM2, TOX4, TPK1, TRADD, TRAF1, TRAF3IP2, TRAT1, TREM1, TREM2, TREML1, TREML4, TRIB2, TSLP, TXNIP, TYRO3, UBA52, UBASH3A, UBD, ULBP1, UPK3A, UPP1, UQCRB, USP9Y, VCAM1, VIM, VNN1, VNN2, WIPF1, WNT5B, XPO6, XRCC6, YBX2, ZAP70, ZCCHC2, ZCRB1, ZEB2
